Paper: PMC10404383
Gene lists read by software from the paper's tables and supplementary files (Rummagene). Names were converted to human gene symbols, whatever the organism studied; row order is not kept.

Column: hcg-16-224-s002.xlsx-S1-Unnamed_1
Genes (240): AACS, ABCA9, ABCC2, ABL1, ACADVL, ACTN1, ADAMTSL2, ADGRE1, ADGRL4, AFAP1, AGO3, AK9, ANKRD1, AP3M1, ARHGAP4, ARHGEF10, ARHGEF19, ASNSD1, ATP11A, ATP8B2, BANP, BAZ1B, BCAS3, BIRC6, BMPR2, BNIP1, BNIPL, BROX, BRSK1, CACNA2D4, CAMSAP1, CAMSAP2, CAND1, CASC3, CD164, CEACAM7, CFAP57, CFAP95, CNTRL, COL9A3, COMP, COPG1, CPOX, CR1L, CRACR2B, CSNK1D, CSTF2, CYP2C18, CYP2R1, DCLRE1C, DDX5, DGKD, DGKG, DGUOK, DHPS, DMAC2L, DMWD, DOCK4, DOK3, DPH1, DPP4, DVL3, DYRK1A, EBNA1BP2, EGFR, EIF4A3, EPHB1, ERBB2, ESYT2, EXTL1, FA2H, FAM81B, FASN, FERRY3, FHAD1, FIP1L1, FOXK1, FRA10AC1, GDA, GLP1R, GTF2IRD1, HDAC10, HID1, HK2, HKDC1, HLA-G, HMCN1, HR, HSP90B1, IGF2BP2, IGSF21, IL16, IL31RA, INPP5F, ITM2A, ITPR2, ITPRID1, KIAA0825, KMT2D, KNDC1, LAMA5, LAMB1, LIG1, LLGL2, LMBRD2, LMLN, LPCAT3, LRIG2, LRP1B, LRP2, LYNX1, MAGI3, MAP4K4, MAPK15, MDN1, MED24, MED4, MFGE8, MINK1, MRPL55, MRPS26, MRPS27, MSLN, MTCH1, MYCBP2, MYOF, NAP1L4, NAPRT, NAXE, NCKAP1L, NEMF, NEURL2, NEURL4, NF1, NFYA, NLGN4Y, NLRX1, NMRK2, NOP16, NOS3, NPLOC4, NRDC, NUGGC, OTOA, P2RX1, P2RX7, PAN3, PCOLCE, PEG3, PHKG2, PIEZO1, PITPNM3, PLEKHG2, PLXNA4, PNLIPRP2, PORCN, PPP2R1B, PPP4R4, PQBP1, PRCP, PRKD3, PSG2, PTCD3, PTPN11, PTPRM, RALGDS, RANGAP1, RAPGEF1, RAVER1, RBFOX2, REV3L, RGS7, RIC8A, RMND5A, RPL15, RPRD2, RPS24, RUFY2, SBF1, SCN9A, SCUBE2, SEC23B, SENP6, SESN3, SI, SIRT3, SKA1, SLC25A3, SLC29A1, SLC38A10, SLC4A4, SLC8A1, SLC9A5, SLC9A6, SLF1, SMG6, SOAT1, SORL1, SPAG9, STC2, SYTL1, TBC1D16, TBC1D9B, TESK2, TLN2, TMED1, TMEM201, TMEM63A, TNRC6A, TOMM40L, TPR, TRAF1, TRMT13, TTBK1, TUBA3D, UACA, UAP1, UBE2H, UBR5, ULK1, UROD, USP19, USP4, USP7, UVSSA, VPS53, WAC, WDR6, WWC2, XPO5, XPO6, ZBTB46, ZFYVE1, ZFYVE19, ZNF106, ZNF219, ZNF268, ZNF544, ZNF677, ZNF780B

Column: hcg-16-224-s002.xlsx-S3-Supplemental_Table_III_List_of_human_mouse_CHD_genes
Genes (242): ABCC9, ABCD3, ACAN, ACTB, ACVR2B, ADAMTS10, ADAMTS6, ADNP, ANKRD11, ANKS6, AP1B1, AP2B1, ASXL1, ATIC, B3GALT6, BBS1, BBS10, BBS12, BBS2, BBS4, BBS5, BBS7, BBS9, BCOR, BICC1, BRAF, CACNA1C, CBL, CC2D2A, CCDC39, CCDC40, CD96, CDKN1C, CEP290, CEP41, CEP57, CFC1, CHD4, CHD7, CHST3, CITED2, CNTRL, COL1A1, COL1A2, COL2A1, COL3A1, COL5A1, COL5A2, COX7B, CREBBP, CRELD1, CXCR4, DAW1, DCTN5, DDX11, DGCR2, DHCR7, DNAAF1, DNAAF19, DNAAF2, DNAAF3, DNAAF4, DNAH11, DNAH5, DNAI1, DNAI2, DNAL1, DNM2, DOCK6, DRC1, DYNC2H1, DYNC2I1, ECE1, EFTUD2, EHMT1, ELN, EOGT, ESCO2, EVC, EVC2, FBN1, FBN2, FGF8, FGFR1, FIG4, FKTN, FLNA, FOXC1, FOXC2, FOXJ1, FREM2, FTO, FUZ, GATA4, GATA6, GDF1, GJA1, GLI3, GPC3, GPC6, HCCS, HECTD1, HOXA1, HRAS, IFT122, IFT140, IFT74, IFT80, INVS, IRX5, JAG1, KANSL1, KAT6B, KIF7, KMT2A, KMT2D, KRAS, LBR, LEFTY2, LOX, LRP1, LRP2, LTBP1, LTBP4, MAP2K1, MAP2K2, MED12, MED13L, MEGF8, MGP, MID1, MKKS, MKS1, MMP21, MYH10, MYH6, NAT8, NDST1, NEK1, NEK8, NF1, NIPBL, NKX2-5, NKX2-6, NME8, NODAL, NOTCH1, NOTCH2, NPHP3, NPHP4, NR2F2, NRAS, NSD1, NSDHL, ODAD1, ODAD3, OFD1, PCSK5, PDE2A, PEX1, PEX13, PHGDH, PITX2, PKD1, PKD1L1, PKD2, PLOD1, PLXND1, PQBP1, PRDM1, PRICKLE1, PSKH1, PTEN, PTK7, PTPN11, RAB23, RAD21, RAF1, RAI1, RBM10, RBM8A, RIT1, ROBO1, ROR2, RPGRIP1L, RPL11, RPL35A, RPL5, RPS10, RPS17, RPS19, RPS24, RPS26, RPS7, RSPH4A, RSPH9, SALL1, SEMA3E, SETBP1, SF3B4, SH3PXD2B, SHH, SHOC2, SKI, SMAD3, SMAD4, SMAD6, SMC3, SMS, SNX17, SOS1, SOX2, SOX9, STAMBP, STRA6, SUFU, TAB1, TAB2, TBC1D32, TBX1, TBX20, TBX3, TBX5, TCOF1, TFAP2B, TGFBR1, TGFBR2, TLL1, TMEM67, TRIM32, TSC1, TSC2, TTC21B, TTC8, TWIST1, UBR1, WDR19, WDR35, ZBTB14, ZEB2, ZFPM2, ZIC3

Column: hcg-16-224-s002.xlsx-S4-Unnamed_2
Genes (94): ABCC9, ACTB, ACVR2B, ARHGAP31, ARL13B, ARL6, ATIC, BBS2, BBS9, BICC1, BRAF, CACNA1C, CBL, CC2D2A, CD96, CEP290, CEP57, CNTRL, COL1A1, COL1A2, COL2A1, COL5A1, COL5A2, CREBBP, CRELD1, DAW1, DDX11, DHCR7, DNAH11, DNAH5, DNAI1, DOCK6, DRC1, DYNC2H1, DYNC2I1, EVC, EVC2, FBN1, FBN2, FIG4, FTO, FUZ, GATA4, HECTD1, IFT122, IFT140, IFT74, JAG1, KAT6B, KIF7, KMT2D, LRP1, LRP2, LTBP1, LTBP4, MAP2K2, MED13L, MEGF8, MKKS, MMP21, MYH6, NDST1, NEK8, NF1, NIPBL, NME8, NOTCH1, NOTCH2, NPHP3, NPHP4, NSD1, ODAD2, ODAD3, PDE2A, PHGDH, PKD1, PKD1L1, PTK7, SH3PXD2B, SHH, SMAD3, SMARCA4, SNX17, STAMBP, TAB2, TBC1D32, TCOF1, TFAP2B, TSC2, TTC8, UBR1, WDR19, WDR35, ZFPM2

Column: hcg-16-224-s002.xlsx-S5-Unnamed_1
Genes (57): ABCC9, ATIC, BBS2, BBS9, CC2D2A, CD96, CEP290, CEP57, CNTRL, COL1A2, COL5A1, COL5A2, CRELD1, DHCR7, DNAH11, DNAH5, DNAI1, DOCK6, DRC1, DYNC2H1, DYNC2I1, EVC, FBN1, FBN2, FIG4, FUZ, HECTD1, KAT6B, KMT2D, LRP2, LTBP1, MEGF8, MKKS, MYH6, NDST1, NEK8, NME8, NPHP3, NPHP4, ODAD2, PKD1, PKD1L1, RBFOX2, RPS24, SH3PXD2B, SHH, SMAD3, SMARCA4, SNX17, TAB2, TBC1D32, TFAP2B, TSC2, UBR1, WDR19, WDR35, ZFPM2
